Gene lists read by software from the paper's tables and supplementary files (Rummagene). Names were converted to human gene symbols, whatever the organism studied; row order is not kept.

Genes (542): ABCC4 ABCG2 ACE2 ACKR3 ACSL4 ACSM3 ADAMDEC1 ADAMTS12 ADAMTS2 ADCY1 ADGRD1 ADGRG1 ADRA2A AEBP1 AIM2 AKR1B10 ALKAL2 ALOX5 ANKRD18A ANKRD22 ANKRD29 ANLN ANTXR1 ANXA1 ANXA10 ANXA13 ANXA2 ANXA3 APCDD1 APOBEC3B APOBEC3G APOL3 AQP1 AQP4 ASNS ASPM AVPR1A B3GNT5 BACE2 BBOX1 BCAT1 BCL2A1 BEX2 BICC1 BIRC3 BUB1B C12orf75 C16orf54 C1orf198 C1orf210 C7 C9orf152 CACNA2D1 CALHM6 CAPN2 CARD16 CAV2 CCDC146 CCDC80 CCL18 CCL19 CCL2 CCL20 CCL21 CCL4 CCL5 CCL8 CCN1 CCN2 CCN4 CCNA2 CCNB1 CCNB2 CCND2 CCR2 CD109 CD2 CD24 CD3D CD48 CD52 CD69 CD72 CD8A CDC42EP3 CDC6 CDC7 CDH11 CDH6 CDHR5 CDK1 CDKN3 CECR2 CENPK CENPU CFHR5 CFTR CH25H CHI3L1 CHST4 CHST9 CLDN10 CLDN11 CLDN7 CLEC4M CLEC7A CLIC6 CLIP4 CNDP1 COL12A1 COL14A1 COL15A1 COL1A1 COL1A2 COL3A1 COL4A1 COL4A2 COL4A3 COL4A4 COL5A1 COL6A3 COXFA4L3 CPE CRACD CRIP1 CRISPLD2 CRYAB CTHRC1 CTNNA3 CTSC CTSK CUX2 CXCL1 CXCL10 CXCL11 CXCL13 CXCL2 CXCL6 CXCL8 CXCL9 CXCR4 CYBRD1 CYP1A1 CYP1A2 CYP26A1 CYP2B6 CYP2C19 CYP3A4 CYP7A1 CYTIP DBN1 DCDC2 DCN DEFB1 DEPDC1B DHRS2 DKK3 DLK1 DNMT3L DOCK8 DPT DPYSL3 DTL DTNA DZIP1 E2F8 ECT2 EDIL3 EFEMP1 EFHD1 EHF ELOVL7 EMP1 ENAH ENDOD1 ENPP2 ENPP5 EPCAM EPDR1 EPHA3 EPHB1 EPSTI1 ERICH5 ESRP1 ESRRG ETV7 EVI2A EXPH5 EZH2 F2RL1 FABP4 FABP5 FAIM FAM151A FAM169A FAM3B FAT1 FBLN1 FBLN5 FBN1 FCAMR FCN1 FHL2 FILIP1L FKBP1B FMO1 FMO2 FNDC1 FOXQ1 FRAS1 FREM2 FRZB FXYD2 FZD6 FZD7 G6PC1 GABRB3 GABRP GAS1 GAS2L3 GASK1A GBP1 GBP3 GBP5 GCK GDF15 GEM GINS1 GJA1 GLIS2 GLIS3 GLS GLT8D2 GNMT GOLM1 GPC3 GPC4 GPNMB GPR171 GPR18 GPR88 GPRC5B GPX2 GPX8 GSN GSTM2 GULP1 GZMA GZMK HBB HELLS HEPH HGF HKDC1 HLA-DMA HLA-DQB1 HMCN1 HMMR HPR HPSE HSD17B14 HSPA2 ID4 IDO2 IER3 IFI16 IFI27 IFI6 IGFBP1 IGFBP7 IGSF6 IL18 IL1RAP IL32 IL7R INAVA INMT ISG15 ISG20 ITGAV ITGB8 ITGBL1 ITK ITM2A JAG1 JCHAIN KBTBD11 KCNJ16 KCNN2 KCTD12 KDELR3 KIF20A KLHL29 KRT19 KRT23 KRT7 LAMA2 LAMB1 LAMC3 LAMP3 LBH LCK LEF1 LGALS3 LGALS4 LGSN LHFPL6 LONRF2 LOXL1 LOXL4 LPA LPAR1 LRRC1 LTBP2 LUM LXN LY75 LYZ MAB21L2 MAD2L1 MAFF MAP1B MAP2 MAP9 MARCKS MCAM MCM10 MCM2 MCM6 MELK MFAP4 MGP MMP2 MMP7 MND1 MNS1 MOXD1 MROH2A MS4A1 MSRB3 MT1M MTCL1 MTHFD2 MX1 MYC MZB1 NALCN NAV3 NCAPG NCOR2 NDC80 NEB NEDD9 NEXN NFASC NIBAN1 NME5 NPNT NPW NQO1 NRXN3 NTS NUSAP1 OSBPL3 OSMR PALLD PAPLN PAQR5 PBK PCDH17 PCDH7 PCK1 PCLAF PCOLCE2 PDE1A PDGFA PDGFD PDGFRA PDK4 PDLIM3 PDZK1IP1 PDZRN3 PEG10 PFKP PHLDA1 PHLDA2 PLA2G2A PLA2G5 PLCXD3 PLPP2 PLPP4 PLXDC2 PLXNC1 PMEPA1 PMP22 PNMA2 PODXL PPP1R1A PPP1R3C PRC1 PRKAA2 PROM1 PRSS23 PRTFDC1 PSMB9 PTGDS PTGER4 PTPRC PWWP3B PZP RAB25 RAD51AP1 RARRES1 RASEF RASGRP1 RASSF3 RCAN2 RCAN3 RERG RETREG1 RGCC RGS10 RGS4 RHEB RNASE6 RRM2 RTN1 RUNX2 S100A11 S100A6 SCD5 SCGN SCN7A SEL1L3 SELENOM SEMA3C SERPINB8 SERPINE2 SGCB SH3YL1 SIK1 SLAMF7 SLAMF8 SLC12A2 SLC16A10 SLC22A15 SLC28A3 SLC38A1 SLC3A1 SLC44A3 SLC51B SLC7A1 SLFN12 SLFN13 SLIT2 SMAD9 SMIM24 SMOC2 SNAP25 SNX20 SORT1 SOX4 SOX9 SPATA18 SPINK1 SPINT1 SPINT2 SPON1 SPP1 SRD5A2 SRPX SRPX2 SSPN STAT1 STK17A STK17B STMN2 SUSD2 SVEP1 SYT13 TACSTD2 TAGAP TAGLN TAP1 TAP2 TCEAL9 TES TESC TFEC THBS1 THBS2 THEMIS THOP1 THRSP THSD7A THY1 TIGAR TIMP1 TLR8 TMC4 TMED3 TMEM100 TMEM154 TMEM200A TMEM45B TMPRSS3 TNC TNFAIP8 TNFRSF17 TNFRSF21 TOP2A TOX TPM1 TPM2 TPPP2 TRAF3IP3 TRAF5 TRIM22 TRIM55 TRNP1 TSPAN8 TSPYL5 TTC36 TUBA1A TUSC3 TYMS UBE2Q2 UBE2T UGT2B17 UHRF1 UPP2 VCAN VIL1 VIM VTCN1 VWF ZFPM2 ZMAT3 ZNF367 ZNF827 ZNF83 ZWINT
Column: srep43446-s2.xls-Table_S2-Unnamed_1
Caption: Supplementary tables

Genes (1915): AACS AADAT AAK1 ABCA7 ABCB1 ABCC1 ABCC4 ABCG2 ABHD1 ABI2 ABR ABTB2 ACADL ACADS ACADSB ACAP1 ACER3 ACMSD ACOT13 ACOT9 ACOX2 ACSL4 ACSM2B ACSM3 ACTB ACTN1 ACTR3 ACYP1 ADA ADA2 ADAM28 ADAMTS12 ADAMTS2 ADAMTSL2 ADAP2 ADCY1 ADCY3 ADCY7 ADD3 ADGRA2 ADGRA3 ADGRB3 ADGRE2 ADGRG1 ADGRV1 ADH6 ADI1 ADRA2A AEBP1 AFAP1 AGA AGFG1 AGRN AGXT2 AIF1 AIF1L AIM2 AJUBA AKAP7 AKNA AKR1B1 AKR1B10 ALDH1L1 ALDH2 ALDOB ALKAL2 ALKBH7 ALOX5 ALOX5AP AMN AMPD3 AMT ANGEL1 ANGPT2 ANGPTL2 ANK2 ANK3 ANKRD22 ANKRD29 ANKRD35 ANKRD44 ANKRD6 ANLN ANOS1 ANTXR1 ANXA1 ANXA10 ANXA11 ANXA13 ANXA2 ANXA3 ANXA4 ANXA5 AOAH AOPEP AOX1 AP1S2 APBB1IP APCDD1 APH1B APOBEC3B APOBEC3G APOC3 APOL3 APOM AQP1 AR ARHGAP10 ARHGAP18 ARHGAP25 ARHGAP27 ARHGAP30 ARHGAP4 ARHGAP45 ARHGAP9 ARHGDIB ARHGEF2 ARHGEF3 ARHGEF6 ARK2C ARL4C ARMC5 ARMCX1 ARMCX2 ARPC1B ARPC2 ARPC3 ARPC5 ARRDC2 ARSJ ARX ASAH1 ASAP1 ASB4 ASMTL ASNS ASPG ASPHD2 ASPM ASPN ASXL3 ATF3 ATP10A ATP1A1 ATP1B1 ATP1B3 ATP2A3 ATP8B1 ATP8B2 ATR AXL AZGP1 B2M B3GALT2 B3GAT1 B3GNT5 BACE2 BAMBI BARD1 BATF BAX BBOX1 BCAT1 BCKDHA BCL11B BCL2 BCL2A1 BCL2L14 BDH1 BEX2 BGN BHLHE22 BHLHE41 BICC1 BICD1 BICDL1 BIN2 BIRC3 BIRC5 BLVRA BLVRB BMAL2 BMERB1 BORA BORCS8 BTBD16 BTG2 BTG3 BTK BTLA BTN2A1 BTN2A2 BTN3A1 BTN3A2 BTN3A3 BUB1 BUB1B BUB3 C11orf71 C12orf75 C14orf132 C16orf54 C1QA C1QB C1QC C1orf116 C1orf162 C1orf198 C1orf54 C2CD3 C3AR1 C5AR1 C7 C8A C8B C8orf82 C9orf152 CACNA1H CACNA2D1 CALHM2 CALHM6 CALM1 CANX CAP1 CAP2 CAPN2 CAPN6 CAPRIN1 CAPZA1 CARD10 CARD16 CARD6 CARMIL1 CASP1 CASP2 CASP4 CASP8 CAV2 CAVIN1 CBL CBLB CBR4 CBS CCBE1 CCDC102B CCDC112 CCDC146 CCDC3 CCDC57 CCDC80 CCL18 CCL19 CCL2 CCL20 CCL21 CCL4 CCL5 CCL8 CCN4 CCNA2 CCNB1 CCNB2 CCND1 CCND2 CCND3 CCNE2 CCNG2 CCR1 CCR2 CCR5 CCR6 CCR7 CCS CD109 CD163 CD2 CD200 CD226 CD24 CD244 CD247 CD27 CD274 CD300A CD300LF CD38 CD3D CD3G CD44 CD47 CD48 CD52 CD53 CD58 CD59 CD5L CD69 CD72 CD74 CD80 CD83 CD84 CD86 CD8A CD96 CDA CDC27 CDC42EP3 CDC42EP5 CDC42SE1 CDC42SE2 CDC45 CDC50B CDC6 CDC7 CDCA3 CDCA5 CDCA7 CDH11 CDH6 CDIN1 CDK1 CDKN1A CDKN1C CDKN2A CDKN2C CDKN3 CDT1 CELF2 CENPF CENPK CENPM CENPU CENPW CEP15 CEP78 CEP95 CERS5 CES3 CFAP20 CFAP221 CFAP410 CFAP97 CFD CFHR2 CFHR5 CFL1 CFLAR CFTR CH25H CHD3 CHEK1 CHFR CHST11 CHST3 CHST4 CHST9 CIDEB CIITA CILP CIMAP1D CKAP2 CKS2 CLDN10 CLDN11 CLDN7 CLEC11A CLEC2B CLEC2D CLEC4A CLEC4G CLEC4M CLEC7A CLIC1 CLIC6 CLIP4 CLMP CLRN3 CLSTN2 CLU CMBL CMTM3 CMTM7 CMTM8 CNBP CNDP1 CNGB1 CNKSR1 CNPY2 COA1 COA5 COL12A1 COL14A1 COL15A1 COL16A1 COL1A1 COL1A2 COL3A1 COL4A1 COL4A2 COL4A4 COL5A1 COL5A2 COL6A1 COL6A3 COL8A2 COQ10A CORO1A CORO1C COTL1 COXFA4L3 CPEB3 CPED1 CPVL CPXM2 CRACD CRISPLD2 CRLF3 CRTAM CSF2RA CSF2RB CSNK1G1 CST7 CTBP2 CTHRC1 CTLA4 CTNNA1 CTSC CTSF CTSK CTSS CTTNBP2NL CXCL1 CXCL10 CXCL11 CXCL12 CXCL6 CXCL9 CXCR3 CXCR4 CXCR6 CXXC4 CYB5D2 CYBA CYBB CYBRD1 CYLD CYP17A1 CYP2A13 CYP2A6 CYP2A7 CYP2C19 CYP39A1 CYP3A4 CYP4A11 CYRIA CYRIB CYS1 CYSLTR1 CYTH1 CYTH2 CYTH3 CYTH4 CYTIP CYYR1 DAB2IP DACT1 DAPP1 DAXX DBF4 DCDC2 DCK DCLRE1B DCLRE1C DCN DCT DCXR DDB2 DDHD1 DDR2 DDX39A DDX60 DEF6 DENND2D DENND4B DENND5A DEPDC1 DEPDC1B DERA DGAT2 DGKA DGKH DHRS12 DHRS9 DIRAS2 DKK3 DLGAP5 DMXL2 DNAJC12 DNAJC19 DNAJC9 DNASE1L3 DNHD1 DNM1L DNMT1 DNMT3A DNMT3L DOCK10 DOCK11 DOCK2 DOCK8 DOK3 DONSON DPT DPYSL2 DPYSL3 DRAM1 DSG2 DSN1 DTL DTNA DTX3 DUSP2 DYNLT1 DZIP1 E2F3 E2F8 EAF2 EBP EBPL ECH1 ECHDC2 ECHS1 ECT2 EDNRA EDNRB EEF1E1 EEIG2 EFEMP1 EFEMP2 EFS EGR2 EHBP1L1 EHD4 EHF EIF2S2 EIF5A2 ELAPOR2 ELF3 ELF4 ELOVL7 ELP5 EMCN EMILIN2 EMP1 EMP3 ENAH ENDOD1 ENHO ENPP1 ENPP2 ENPP5 ENTPD1 ENY2 EOGT EOMES EPB41L2 EPB41L3 EPB41L4A EPCAM EPDR1 EPHA3 EPHB1 EPHX2 EPSTI1 ERICH1 ERICH5 ERMP1 ESRP1 ETNK2 ETV6 ETV7 EVC2 EVI2A EVI2B EZH2 EZR F10 F11 F2 F2RL1 F3 FAAP100 FABP5 FAHD2A FAIM FAM111A FAM135A FAM13A FAM13C FAM169A FAM171B FAM20C FAM3B FAM53B FAM9B FANCC FANCD2 FANCI FAR1 FAR2 FAS FASLG FAT1 FAXDC2 FBLIM1 FBLN1 FBLN5 FBN1 FBXL14 FCER1G FCGR2A FCGR3B FCHO1 FCHO2 FCMR FCN1 FCRL3 FCRL5 FEN1 FER FERMT1 FERMT3 FERRY3 FGD2 FGD3 FGD6 FGFR1OP2 FGFR2 FGL2 FGR FHL2 FHOD1 FIG4 FILIP1L FITM1 FJX1 FLI1 FLVCR1 FMNL2 FMNL3 FMO2 FMO5 FNDC1 FNIP2 FOXM1 FOXQ1 FPR3 FRAS1 FRMD6 FRZB FSTL3 FTCD FUOM FUT4 FUT8 FXYD1 FXYD2 FYB1 FZD1 FZD2 FZD6 FZD7 GAB3 GABRB3 GABRP GALC GALK1 GALNT10 GALNT16 GALNT7 GAS2L3 GAS7 GASK1A GATD3 GBA3 GBP1 GBP2 GBP4 GBP5 GCAT GDF15 GEM GEMIN6 GET1 GET4 GGACT GIMAP1 GIMAP4 GIMAP7 GINS1 GINS2 GIT2 GJA1 GJB1 GJC1 GJC2 GLA GLIPR1 GLIPR2 GLIS2 GLIS3 GLS GLS2 GLT8D2 GLUD1 GLUD2 GLYAT GLYCTK GM2A GMIP GMNN GNA13 GNAI3 GNB4 GNMT GNPTAB GNS GOLM1 GPC3 GPC4 GPCPD1 GPD1 GPER1 GPNMB GPR137 GPR160 GPR162 GPR171 GPR18 GPR65 GPRC5B GPRIN3 GPSM1 GPX2 GPX8 GRAMD1B GRHL2 GRHPR GRK3 GRK5 GRN GRTP1 GSN GSTP1 GUCY1A1 GULP1 GYPC GZMA GZMK H2AX H2AZ1 HAAO HACD4 HACL1 HADH HAGH HAO1 HAO2 HAPLN1 HAPLN4 HAVCR2 HCK HCLS1 HCST HDAC3 HDGFL3 HDHD3 HEBP2 HEG1 HELLS HENMT1 HEPH HEXB HEYL HGF HIF1A HK1 HK2 HKDC1 HLA-A HLA-B HLA-C HLA-DMA HLA-DMB HLA-DOA HLA-DOB HLA-DPA1 HLA-DPB1 HLA-DQB1 HLA-DRA HLA-E HLA-F HLA-G HMCN1 HMGCL HMGCS2 HMGN1 HMGN4 HMMR HOGA1 HOXB1 HPN HPR HPSE HS3ST1 HS6ST2 HSBP1L1 HSD11B1 HSD17B10 HSD17B14 HSD17B8 HSPA2 HSPA4 HYI ICAM1 ICAM2 ICAM3 ICOS ID3 ID4 IDO1 IER3 IER5 IER5L IFI16 IFI35 IFIH1 IFIT3 IFNG IFNGR1 IFNGR2 IFT46 IFT57 IGFALS IGFBP6 IGFBP7 IGLL5 IGSF6 IGSF9 IKZF1 IKZF2 IKZF3 IL10RA IL12RB1 IL15 IL16 IL17RC IL18 IL18BP IL1B IL20RA IL21R IL27 IL27RA IL2RB IL2RG IL32 IL4I1 IL7 IL7R ILDR1 INAVA ING1 INMT INPP4A INPP4B INPP5D INPP5F INTS6L IPCEF1 IQGAP1 IQGAP3 IRAG2 IRAK3 IRF1 IRF4 IRF6 IRF8 IRF9 ISG15 ISG20 ISLR ISYNA1 ITGA2 ITGA4 ITGA9 ITGAL ITGAM ITGAV ITGB1 ITGB2 ITGB5 ITGB8 ITGBL1 ITIH1 ITIH5 ITK ITM2A ITM2B JAG1 JAK2 JAK3 JAM3 JAML JCHAIN JPT1 JUN KBTBD11 KCNJ10 KCNJ15 KCNJ16 KCNJ2 KCNN2 KCTD10 KCTD12 KDELR3 KHK KIF18B KIF20A KIF21B KIF2A KIF3A KIF4A KIF5B KIRREL1 KLF6 KLF9 KLHDC2 KLHL29 KLHL6 KLKB1 KNL1 KNTC1 KPNA2 KRT18 KRT19 KRT23 KRT7 LACC1 LAIR1 LAMA2 LAMA3 LAMB1 LAMC1 LAMC3 LAMP3 LAPTM5 LASP1 LAT LAX1 LAYN LBH LCAT LCK LCP1 LCP2 LDHB LDLRAD4 LDOC1 LEF1 LEPROTL1 LFNG LGALS2 LGALS3 LGALS3BP LGALS9 LHFPL2 LHFPL6 LILRB1 LILRB2 LILRB3 LIMA1 LIMD1 LIMK1 LIMK2 LIPC LIPJ LMBR1 LNP1 LOC728392 LOC728743 LOX LOXL1 LOXL2 LOXL4 LPAR1 LPAR5 LPCAT1 LPCAT4 LPXN LRCH2 LRP10 LRRC1 LRRC32 LRRC7 LRRC75B LRRC8A LRTOMT LSP1 LST1 LTB LTBP2 LUM LXN LY75 LY86 LY96 LYN LYNX1 LYZ MAB21L2 MACROH2A1 MACROH2A2 MAD2L1 MAFF MAFK MAGI2 MAJIN MAML2 MAN2B1 MAOA MAP1B MAP1LC3B MAP2 MAP3K1 MAP3K8 MAP4K1 MAP9 MAPK1 MAPK13 MAPK1IP1L MAPRE1 MARCKS MARVELD1 MAT1A MBD2 MCAM MCEE MCM10 MCM2 MCM3 MCM4 MCM5 MCM6 MCOLN2 MCTP2 MCUB MDFIC MDH1 MDM2 MEAF6 MEGF6 MELK MEOX1 METTL9 MFAP4 MFHAS1 MFSD1 MFSD6 MGMT MGP MIB2 MICAL1 MICALL2 MICB MICU1 MID1 MIS18BP1 MITF MKI67 MLH3 MLKL MMAB MME MMP14 MMP19 MMP2 MMP7 MND1 MNDA MNS1 MOB1A MOCS1 MORC4 MOSPD2 MOXD1 MPDZ MPEG1 MPND MPPED1 MPZL1 MPZL2 MPZL3 MR1 MRAS MRC2 MROH2A MS4A1 MS4A4A MS4A6A MS4A7 MSH2 MSN MSR1 MSRB3 MT1X MTCL1 MTFR1L MTHFD2 MTMR11 MTMR2 MVP MX1 MX2 MXD1 MXI1 MYBL1 MYC MYL12A MYL12B MYLIP MYO1F MYO1G MYO5A MYOF MZB1 NAA40 NABP1 NALCN NAP1L1 NARS1 NAV3 NBDY NBEA NBEAL2 NBN NCAPG NCEH1 NCF1 NCF2 NCF4 NCK2 NCKAP1L NCOR2 NDC80 NDE1 NDN NDUFB8 NEDD9 NEO1 NES NETO2 NEURL1B NEURL3 NEXN NFASC NFATC1 NFATC2IP NFE2L3 NFKBIE NHSL3 NIBAN1 NIBAN2 NICOL1 NIN NIPAL2 NKD2 NKG7 NKX2-1 NLRC3 NLRC4 NLRC5 NMD3 NME5 NMI NOD2 NPC1L1 NPC2 NPM1 NPNT NPR1 NPTX2 NR1I3 NR3C2 NRXN3 NSD2 NTF3 NTS NUF2 NUSAP1 OAS1 OAS2 OCEL1 OCIAD2 OGFRL1 OIP5 OLFML1 OLFML2B OMD ORAI2 ORC6 OSBPL3 OSBPL7 OSMR OTC OTULINL OVGP1 OXCT1 P2RX5 P2RY14 P2RY8 PACC1 PACSIN3 PAG1 PAIP2B PALLD PAM PANX1 PAOX PAPLN PAQR5 PAQR8 PARM1 PARP12 PARP14 PARP8 PARP9 PARVG PBK PCBD1 PCDH17 PCED1B PCLAF PCLO PCNA PCNX2 PCOLCE2 PCSK5 PCYOX1L PDE1A PDE4A PDE7A PDGFA PDGFD PDGFRA PDK2 PDP1 PDZK1IP1 PDZRN3 PEA15 PEBP1 PECAM1 PERP PEX11G PEX16 PFKP PGAP3 PGK1 PGM1 PGM2L1 PGP PHACTR2 PHC1 PHF11 PHF19 PHLDA1 PHLDA2 PHLPP2 PHYHD1 PI4K2A PIGR PIGV PIK3C2G PIK3CD PIK3CG PIK3R3 PIK3R5 PILRA PIP4P2 PIWIL2 PIWIL4 PKDCC PKHD1 PKLR PLA2G2D PLA2G4A PLA2G4C PLA2G5 PLAC8 PLAGL1 PLAUR PLBD1 PLCXD2 PLCXD3 PLEK PLEKHA2 PLEKHB1 PLEKHN1 PLEKHO1 PLEKHO2 PLIN3 PLK2 PLP2 PLPP2 PLPP4 PLPP5 PLSCR1 PLTP PLXDC2 PLXNA1 PLXNC1 PMEPA1 PMP22 PNMA1 PNMA2 PNRC2 PODN PODXL POLA1 POLD2 POLR2J POU2F2 PPA1 PPIC PPP1R12A PPP1R14A PPP1R16B PPP1R18 PPP1R1A PPP4R1 PPT1 PRAG1 PRC1 PRDM1 PRELP PREX1 PRICKLE1 PRKAA2 PRKACA PRKCB PRKCH PRKX PROC PROCR PROM1 PRPSAP1 PRR11 PRR15L PRR16 PRSS23 PRTFDC1 PRXL2A PRXL2B PRXL2C PSAP PSMB10 PSMB8 PSMB9 PSMC2 PSMD14 PSPC1 PSTPIP2 PTAFR PTBP3 PTGDS PTGER4 PTGFRN PTGIS PTGS1 PTK7 PTMA PTPN1 PTPN13 PTPN14 PTPN2 PTPN22 PTPN6 PTPN7 PTPRC PTPRCAP PTPRE PTPRO PTRH1 PTTG1 PUM3 PVRIG PWWP3B PXDN PXMP2 PYCARD PYGB PYHIN1 QKI QSOX1 RAB11FIP1 RAB25 RAB31 RAB38 RAB40B RAB8B RAC2 RACGAP1 RAD51AP1 RAI2 RALGDS RAP2A RAP2B RAPGEF5 RAPGEF6 RARRES1 RASA3 RASEF RASGEF1A RASGRP1 RASL11B RASSF2 RASSF3 RAVER2 RBBP8 RBMS3 RBP1 RBP5 RCAN3 RCC2 RCL1 RCSD1 RDH10 RECQL RELL1 RERG RETREG1 RFC4 RFX5 RGCC RGL1 RGS1 RGS10 RGS4 RHBDF1 RHBDF2 RHEB RHNO1 RHOBTB1 RHOH RHOJ RHOQ RHOV RIBC2 RIDA RIPK2 RIPOR2 RMI2 RMND5A RNASE1 RNASE6 RNASET2 RND2 RNF130 RNF145 RNF150 RNF213 RNF34 ROBO1 RORC RPGR RPS27L RRM2 RTL8A RTN1 RUBCNL RUNX2 RUNX3 RXRA S100A11 S100A4 S100A6 SAMD11 SAMD3 SAMD4A SAMD9 SAMD9L SAMHD1 SAMSN1 SASH3 SCD5 SCGN SCN9A SCPEP1 SCRN1 SEC14L2 SEC62 SECTM1 SEL1L3 SELENOM SELL SELPLG SEMA3C SEMA4D SERPINA5 SERPINB1 SERPINB8 SERPINB9 SERPINC1 SERPINE2 SERPINF2 SEZ6L2 SFMBT2 SFRP5 SFT2D3 SFXN3 SGCB SGCD SGF29 SGK1 SGO2 SH2D1A SH2D3C SH3BGRL SH3KBP1 SH3YL1 SHC1 SHD SHISA3 SIDT1 SIGIRR SIGLEC1 SIGLEC10 SINHCAF SIRPG SIRT3 SIRT5 SLA SLA2 SLAMF1 SLAMF7 SLAMF8 SLC12A2 SLC13A5 SLC15A3 SLC16A10 SLC16A7 SLC17A2 SLC18B1 SLC22A1 SLC25A24 SLC25A36 SLC25A37 SLC26A2 SLC27A5 SLC28A3 SLC2A3 SLC2A6 SLC34A2 SLC36A1 SLC38A1 SLC39A10 SLC39A5 SLC44A3 SLC45A4 SLC4A7 SLC51B SLC5A1 SLC66A2 SLC6A13 SLC6A16 SLC6A6 SLC7A1 SLC7A6 SLC7A7 SLC9B2 SLC9D1 SLCO2A1 SLCO3A1 SLFN11 SLFN12 SLFN13 SLFN5 SLIT2 SMAD9 SMARCA5 SMARCD3 SMC2 SMC4 SMCO3 SMDT1 SMIM3 SMOC1 SMOC2 SMURF2 SNAP25 SNTB2 SNX20 SNX22 SNX5 SNX6 SNX7 SOCS1 SOD1 SOD3 SORD SOX4 SOX9 SP100 SP110 SP140L SPA17 SPARC SPATA18 SPATS2 SPC25 SPECC1 SPHK1 SPINT2 SPMIP4 SPOCK2 SPON1 SPP1 SPRING1 SPRY1 SPSB3 SPTBN1 SPTLC2 SRARP SRD5A2 SRGAP1 SRGN SRPX SRPX2 SRSF3 SRXN1 SSH2 SSPN ST14 ST8SIA4 STAMBPL1 STAP1 STARD3NL STAT1 STC1 STEAP4 STIL STING1 STK10 STK16 STK17A STK17B STK24 STK39 STK4 STMN2 STMN3 STON1 STON2 STRADB STX11 STX12 STX3 STX6 STX7 SUSD2 SVEP1 SWAP70 SYK SYNJ2 SYNPO2 SYPL2 SYT11 SYT13 SYT9 SYTL2 TACSTD2 TADA1 TAGAP TAGLN TANC1 TAP1 TAP2 TAPT1 TBC1D10C TBXAS1 TC2N TCEA3 TCEAL3 TCEAL9 TCF19 TCF3 TCF4 TCIRG1 TCL1A TES TESC TFEC TFPI TGDS TGFB2 TGFBR1 THBS1 THBS2 THEMIS THEMIS2 THOP1 THSD7A THY1 TIGAR TIGIT TIMP1 TIMP2 TIMP3 TK1 TLCD3A TLR2 TLR5 TLR7 TLR8 TM4SF1 TM6SF1 TM6SF2 TM7SF3 TMC4 TMC6 TMC8 TMED3 TMEM100 TMEM107 TMEM120A TMEM125 TMEM143 TMEM144 TMEM165 TMEM176B TMEM185B TMEM200A TMEM204 TMEM220 TMEM230 TMEM232 TMEM243 TMEM25 TMEM256 TMEM267 TMEM51 TMEM87B TMPRSS3 TMPRSS6 TMSB10 TMSB4X TNFAIP2 TNFAIP3 TNFAIP6 TNFAIP8 TNFRSF10A TNFRSF17 TNFRSF1B TNFRSF21 TNFRSF25 TNFRSF9 TNFSF13B TNFSF8 TOM1 TOP2A TOP6BL TOX TOX3 TPBG TPGS2 TPM1 TPM3 TPM4 TPPP2 TPX2 TRAF3IP3 TRAF4 TRAF5 TRAT1 TRERF1 TRIM14 TRIM15 TRIM21 TRIM22 TRIM59 TRIM6 TRIM69 TRIQK TRNP1 TRPC1 TRPV2 TSLIG3B TTC36 TTC39A TTF2 TTK TTL TTR TTYH1 TUBA1A TUBA1B TUBA1C TUBB6 TUSC3 TWSG1 TXNRD1 TXNRD2 TYMP TYMS TYROBP UAP1L1 UBA6 UBASH3A UBASH3B UBE2A UBE2B UBE2C UBE2D1 UBE2D4 UBE2L6 UBE2Q2 UBE2T UBL3 UBP1 UCHL1 UCP2 UGGT1 UHRF1 UNC5B UPB1 UQCR10 USB1 USP14 USP30 USP4 UXS1 VAMP5 VAPA VCAN VEGFC VEPH1 VGLL3 VIM VOPP1 VPS13C VPS37D VSIG2 VSIR VSNL1 VTCN1 VWA5A WARS1 WASL WDHD1 WDR26 WDR54 WDR59 WDR76 WIPF1 WLS WSB1 WWC1 WWC3 WWOX WWTR1 XCL1 XPNPEP1 XPR1 YAP1 YIPF5 YME1L1 YWHAB YWHAZ ZAP70 ZBED11 ZBTB33 ZBTB4 ZC3H12D ZC3HAV1 ZDHHC13 ZEB2 ZFP1 ZFPM2 ZGPAT ZMAT3 ZNF101 ZNF107 ZNF14 ZNF207 ZNF320 ZNF367 ZNF382 ZNF395 ZNF43 ZNF430 ZNF431 ZNF439 ZNF462 ZNF511 ZNF532 ZNF544 ZNF710 ZNF711 ZNF827 ZNF83 ZNFX1 ZPLD1 ZWILCH ZWINT
Column: srep43446-s2.xls-Table_S3-Unnamed_1
Caption: Supplementary tables

Paper: PMC5337978
